Paper: PMC9121386
Source: Rummagene, which extracts columns of genes from supplementary tables. Genes are given as human symbols even where the study used another organism, and not in the table's order.

Column: ja2c00815_si_003.xlsx-DAVID_Upload-From
Caption: ja2c00815_si_003.xlsx
Genes (145): ABCF1, AHNAK, AHNAK2, ALYREF, ANXA6, ATAD3A, BCLAF1, CAPRIN1, CAV1, CD2BP2, CKAP4, DDX17, DDX21, DDX23, DDX3X, DDX3Y, DDX47, DDX5, DHX15, DHX30, DHX9, EFTUD2, EIF2S1, EIF2S2, EIF2S3, EIF4A3, ERH, ERLIN1, FBL, FUS, FXR1, G3BP1, G3BP2, H2BC11, H2BC12, H2BC13, H2BC14, H2BC15, H2BC17, H2BC18, H2BC21, H2BC26, H2BC3, H2BC5, H2BC9, HNRNPA0, HNRNPA3, HNRNPC, HNRNPM, IGF2BP1, INA, KPNA2, LARP1, LYAR, MATR3, MTREX, MYBBP1A, NAT10, NONO, NOP2, NOP58, NPM1, NUDT21, PA2G4, PABPC4, PDS5B, PLEC, PRKDC, PRPF19, PRPF6, PRPF8, PSPC1, PUF60, RBM14, RBM39, RBM4, RBM4B, RBMX, RBMXL1, RPL10, RPL10A, RPL13, RPL14, RPL15, RPL17, RPL18, RPL27, RPL3, RPL30, RPL31, RPL37A, RPL4, RPL6, RPL7, RPL7A, RPL9, RPLP0, RPLP1, RPN1, RPS12, RPS13, RPS15A, RPS16, RPS18, RPS19, RPS2, RPS23, RPS27, RPS27L, RPS3A, RPS5, RPS6, RPS7, RPS8, RPS9, RRBP1, RSL1D1, S100A10, SART1, SF3A1, SF3A3, SF3B1, SF3B2, SF3B3, SFPQ, SMC1A, SMC3, SMU1, SND1, SNRNP200, SNRNP40, SNRNP70, SPTAN1, SPTBN1, SRSF1, SRSF5, SRSF7, SYNCRIP, THRAP3, TJP1, TMEM43, TMPO, USP10, USP39, WDR1

Column: ja2c00815_si_003.xlsx-DAVID_Upload-Gene_names
Caption: ja2c00815_si_003.xlsx
Genes (140): ABCF1, AHNAK, AHNAK2, ALYREF, ANXA6, ATAD3A, BCLAF1, CAPRIN1, CAV1, CD2BP2, CKAP4, DDX17, DDX21, DDX23, DDX3Y, DDX47, DDX5, DHX15, DHX30, DHX9, EFTUD2, EIF2S1, EIF2S2, EIF2S3, EIF4A3, ERH, ERLIN1, FBL, FUS, FXR1, G3BP1, G3BP2, H2BC11, H2BC12, H2BC13, H2BC14, H2BC15, H2BC17, H2BC18, H2BC21, H2BC26, H2BC3, H2BC5, H2BC9, HNRNPA0, HNRNPA3, HNRNPC, HNRNPM, IGF2BP1, INA, KPNA2, LARP1, LYAR, MATR3, MTREX, MYBBP1A, NAT10, NONO, NOP2, NPM1, NUDT21, PA2G4, PABPC4, PDS5B, PLEC, PRKDC, PRPF19, PRPF8, PSPC1, PUF60, RBM14, RBM39, RBM4, RBM4B, RBMX, RPL10, RPL10A, RPL13, RPL14, RPL15, RPL17, RPL18, RPL27, RPL3, RPL30, RPL31, RPL37A, RPL4, RPL6, RPL7, RPL7A, RPL9, RPLP0, RPLP1, RPN1, RPS12, RPS13, RPS15A, RPS16, RPS18, RPS19, RPS2, RPS23, RPS27, RPS27L, RPS3A, RPS5, RPS6, RPS7, RPS8, RPS9, RRBP1, RSL1D1, S100A10, SART1, SF3A1, SF3A3, SF3B1, SF3B2, SF3B3, SFPQ, SMC1A, SMC3, SND1, SNRNP200, SNRNP40, SNRNP70, SPTAN1, SPTBN1, SRSF1, SRSF5, SRSF7, SYNCRIP, THRAP3, TJP1, TMEM43, TMPO, USP10, USP39, WDR1

Column: ja2c00815_si_002.xlsx-ANOVA_183Hits-Unnamed_0
Caption: ja2c00815_si_002.xlsx
Genes (171): ABCF1, ACTN1, AHNAK, AHNAK2, ALYREF, ANXA6, ATAD3A, BCLAF1, CAPRIN1, CAV1, CD2BP2, CKAP4, DBT, DDB1, DDX17, DDX21, DDX23, DDX47, DDX5, DHX15, DHX30, DHX9, EFTUD2, EIF2S1, EIF2S2, EIF3B, EIF4A3, ERH, ERLIN1, FBL, FERMT2, FLNA, FLNC, FSCN1, FUS, FXR1, G3BP1, G3BP2, H1-2, H4C1, HNRNPA0, HNRNPA3, HNRNPC, HNRNPM, HNRNPR, HNRNPUL1, IGF2BP1, ILF2, ILF3, INA, IQGAP1, KPNA2, LARP1, LMNB2, LYAR, MATR3, MCM2, MCM3, MCM4, MCM5, MCM6, MCM7, MTREX, MYBBP1A, NACA, NAP1L1, NAT10, NONO, NOP2, NOP58, NPM1, NUDT2, NUDT21, PA2G4, PABPC1, PABPC4, PCMT1, PDS5B, PLEC, PRKDC, PRPF19, PRPF6, PRPF8, PSMA1, PSMA3, PSMA6, PSMB1, PSMB3, PSMB4, PSMB5, PSPC1, PUF60, RBM14, RBM39, RELA, RPL10, RPL10A, RPL13, RPL14, RPL15, RPL18, RPL19, RPL24, RPL27, RPL3, RPL30, RPL31, RPL37A, RPL4, RPL5, RPL6, RPL7, RPL7A, RPL9, RPLP1, RPN1, RPS12, RPS13, RPS15A, RPS16, RPS18, RPS19, RPS2, RPS20, RPS23, RPS3A, RPS5, RPS6, RPS7, RPS8, RPS9, RRBP1, RSL1D1, S100A10, SARS2, SART1, SERBP1, SERPINA12, SF3A1, SF3A3, SF3B1, SF3B2, SF3B3, SFPQ, SMC1A, SMC3, SMU1, SNAP23, SND1, SNRNP200, SNRNP70, SNRPA1, SPTAN1, SPTBN1, SRSF1, SRSF5, SRSF7, STRAP, SYNCRIP, TCP1, THOP1, THRAP3, TJP1, TMEM43, TMPO, U2AF2, USP10, USP39, WDR1, XRN2, YBX1

Column: ja2c00815_si_002.xlsx-Z-score_0_5_132Hits-Unnamed_0
Caption: ja2c00815_si_002.xlsx
Genes (122): ABCF1, AHNAK, AHNAK2, ALYREF, ANXA6, ATAD3A, BCLAF1, CAPRIN1, CAV1, CD2BP2, CKAP4, DDX17, DDX21, DDX23, DDX47, DDX5, DHX15, DHX30, DHX9, EFTUD2, EIF2S1, EIF2S2, EIF4A3, ERH, ERLIN1, FBL, FUS, FXR1, G3BP1, G3BP2, H4C1, HNRNPA0, HNRNPA3, HNRNPC, HNRNPM, IGF2BP1, INA, KPNA2, LARP1, LYAR, MATR3, MTREX, MYBBP1A, NAT10, NONO, NOP2, NOP58, NPM1, NUDT21, PA2G4, PABPC4, PDS5B, PLEC, PRKDC, PRPF19, PRPF6, PRPF8, PSPC1, PUF60, RBM14, RBM39, RPL10, RPL10A, RPL13, RPL14, RPL15, RPL18, RPL27, RPL3, RPL30, RPL31, RPL37A, RPL4, RPL6, RPL7, RPL7A, RPL9, RPLP1, RPN1, RPS12, RPS13, RPS15A, RPS16, RPS18, RPS19, RPS2, RPS23, RPS3A, RPS5, RPS6, RPS7, RPS8, RPS9, RRBP1, RSL1D1, S100A10, SART1, SF3A1, SF3A3, SF3B1, SF3B2, SF3B3, SFPQ, SMC1A, SMC3, SMU1, SND1, SNRNP200, SNRNP70, SPTAN1, SPTBN1, SRSF1, SRSF5, SRSF7, SYNCRIP, THRAP3, TJP1, TMEM43, TMPO, USP10, USP39, WDR1
